Paper: PMC5141443 (part 1 of 2)
Gene lists read by software from the paper's tables and supplementary files (Rummagene). Names were converted to human gene symbols, whatever the organism studied; row order is not kept.

Column: srep38133-s2.xlsx-C-_T-geneList
Caption: Supplementary Dataset 1
Genes (806): AADACL3 AATF ABCA13 ABCC12 ABCC9 ABHD2 ABLIM1 ACACA ACSS2 ACTG1 ACTN2 ACY3 ADAM7 ADAMTS13 ADAMTS3 ADAMTS6 ADAMTS7 ADARB1 ADCK1 ADCY2 ADD1 ADGRD1 ADGRE3 ADGRL2 ADGRL3 AFF1 AGAP1 AGTPBP1 AGTR2 AGXT AHCYL2 AIPL1 AK8 AKAP11 AKR1C1 AKR1D1 ALAS2 ALDH16A1 ALDH3A2 AMMECR1L AMN1 ANAPC1 ANGPT4 ANK1 ANKRD13C ANXA5 ANXA9 AP1M1 AP2M1 APOA1 APOBEC3A AR ARAF ARHGAP22 ARID1A ARL10 ARMC2 ARSD ARSL ASAP2 ASIC3 ASPH ASTN2 ATP13A1 ATP4B ATP6AP1 ATP7B ATP8A2 AUH BAIAP2 BAIAP2L1 BCAR1 BCAS3 BCKDHA BCL2 BCR BICD2 BLTP2 BMP7 BMS1 BRAF BRMS1 BTBD8 BTG1 BTN2A1 C10orf90 C4BPA C6orf118 CACNA1D CACNA1I CACNA2D3 CACNG1 CALD1 CALM2 CAMK2B CAMKK1 CAP1 CAPN3 CAPZA1 CASZ1 CATSPERG CBL CBY1 CC2D1A CCDC13 CCDC149 CCDC178 CCDC25 CCDC34 CCDC69 CCDC73 CCL20 CCN5 CCNJL CCNK CCZ1 CD300C CD44 CD70 CD79B CD99 CDAN1 CDC27 CDH4 CDY1 CDYL CELA3B CEMIP2 CEP120 CEP55 CEP72 CETP CFAP45 CHAT CHMP4B CHP2 CHST8 CIMAP2 CIT CKAP2L CLCA4 CLCC1 CLCNKB CLN3 CLTCL1 CNBD1 CNN2 CNOT12 CNTNAP2 COL21A1 COL22A1 COL23A1 COL6A2 COL8A1 COL9A2 CPLANE1 CPSF6 CRACR2B CRBN CREBBP CRYGB CSF3R CSMD1 CTNNA1 CTNNA2 CTRB2 CUL7 CUX2 CWF19L2 CXCL3 CXCL6 CXCR4 CYP11B2 CYP2A13 CYP2W1 CYTH3 D2HGDH DAB1 DACT2 DAPK1 DAPK3 DCAF12L2 DCAF6 DCHS2 DDO DDX11 DDX19A DDX25 DEUP1 DHPS DKK3 DLX1 DMD DNAH2 DNAH5 DNAJC13 DNHD1 DNTTIP1 DOLPP1 DPY19L2 DPYD DRC7 DSCAM DSP DST DTX1 DUOXA1 DUS1L DUSP16 DYNLT5 EBF2 EBF3 ECE1 EDNRA EEF1A1 EEF2K EEIG1 EFCAB6 EHMT1 EIF4A2 EIF4B EIF4E1B ELAVL2 ELAVL4 ELFN2 EMC1 EMC9 ENC1 ENOX2 EPHA5 EPHA7 EPS8L3 EPSTI1 EPX ERC2 ERCC2 ESAM ESM1 ESPN ESRP2 ESRRG ESYT3 ETFA ETS1 EVA1C EXOSC1 EXOSC5 F10 FABP5 FAM111A FAM120B FAM13B FAM169A FAM234B FAM241A FAM25G FAM32A FAM78B FASN FAT1 FAT4 FBF1 FBXO25 FBXW10 FCGBP FCGR3A FCRL1 FER1L6 FGA FGFR2 FGFR4 FGR FICD FIP1L1 FLNA FLT4 FN1 FNBP1L FNDC3B FNDC7 FOXB2 FOXD4L5 FOXP2 FRAS1 FTSJ1 FUBP1 FUNDC2 FXYD3 GABRB3 GAGE12J GAGE2E GAREM2 GAS6 GBA2 GCN1 GFI1 GFRAL GINS4 GJB3 GLG1 GLI2 GLRB GNAT1 GOLGA6A GOLGA6D GOLGA8B GPM6A GPNMB GPR137 GPR176 GPR35 GPR50 GRIN2C GRM1 GRN GRTP1 GTF2H5 GTF3C3 GTPBP3 GUCY1A1 H1-3 H1-4 H2BC12 H2BC13 H3C10 HAP1 HELZ2 HERC2 HFE HHIPL1 HK3 HMGB2 HOXD10 HRNR HSD17B10 HSPB2 HTR3C HUNK IBTK ICA1 IDE IFITM1 IFNAR2 IFT140 IGLL5 IGLON5 IGSF22 IGSF23 IGSF3 IK IKZF4 IL40 IL7 INTS1 IQCH IRF8 ITGA11 ITGAE ITPR3 JAKMIP2 KALRN KANK4 KARS1 KATNIP KAZN KCNC2 KCNQ3 KCNU1 KIAA1549 KIF12 KIF19 KIF26B KLHL12 KLHL14 KMT2C KRAS KRR1 KRT15 KRT5 KRT80 KRTAP4-4 LAMA1 LAMP1 LAPTM5 LARS1 LAYN LDB3 LGALS9C LGI4 LILRB2 LILRB3 LIMD2 LLGL2 LOXL2 LRMDA LRP1 LRRC45 LRRK1 LSMEM1 LTBP2 LYNX1 LYRM7 LYZL1 M1AP MACROD2 MAGEA4 MAGEC1 MAGI1 MAGT1 MAN2C1 MAP1S MAP2 MAP7 MAPK15 MARCO MARK1 MARVELD3 MCL1 MDH1 MEF2C MEP1A MERTK MFHAS1 MFSD2B MIB1 MID1 MIDN MIER2 MINDY1 MLPH MMD MMP16 MMP9 MON2 MOV10L1 MPPED2 MPV17 MRNIP MROH1 MST1R MTMR1 MTUS1 MYBPC3 MYCBPAP MYH1 MYH14 MYH6 MYL12A MYO5C MYO7B MYT1 NAB2 NACAD NAIF1 NAV1 NAV3 NAXD NBPF10 NBPF11 NBPF15 NCOA2 NCOR1 NDUFAF2 NDUFAF3 NEB NELL1 NFATC1 NFIX NGLY1 NIT1 NLRP12 NMNAT2 NOS1 NOX5 NPC1L1 NPEPPS NR1H3 NRDE2 NRXN3 NSD3 NUDT16L1 NUDT22 NUFIP1 OPRD1 OR1L1 OR2A5 OR5H1 OR5H14 OR6T1 OR7G3 OR8U1 OSBPL5 OTOF PACC1 PALLD PAPPA2 PARK7 PARP10 PARP4 PATE2 PAX5 PCDH20 PCDHA1 PCDHB2 PCNP PCNX2 PCSK7 PDCD6IP PDE1B PDGFRA PDK2 PDK4 PDS5A PFKFB2 PFKM PGM1 PHLDB3 PIGW PIM1 PITPNM3 PITRM1 PIWIL1 PKD1 PKD1L1 PKHD1 PLA2R1 PLCXD2 PLEKHA5 PLIN1 PLP1 PLXNA3 PLXNA4 PLXNB3 PMS1 POLD2 POLH POLR1A POLR2E POR POTEG POTEM POU2AF1 PPIP5K1 PPP6R3 PPT1 PRAMEF1 PRB1 PRDM15 PREX1 PREX2 PRKAR1B PRMT9 PROX1 PRSS1 PRSS3 PRUNE2 PSTPIP1 PTPN13 PTPRK PTPRS PUS10 PVALB PXDC1 PXDN PYGM QSOX1 QTRT2 RAB19 RAB27B RAB7A RAD52 RAET1L RAI14 RALGAPA1 RAPGEF2 RBFOX1 RBM20 RBM23 RBM42 RBM6 RBMX RCVRN REEP2 RELN RETREG2 RFX1 RGL1 RGPD2 RGS7 RHOBTB1 RHPN2 RIMBP2 RIT2 RNASE3 RNF130 RNF31 ROBO1 RPL37A RPS15 RSPH1 RSPH14 RTTN RUNDC3A RUNX1T1 RUSC2 RYR1 RYR3 SAGE1 SCML2 SCN10A SCN1A SCN4A SCN4B SCN5A SDK1 SDS SEC14L2 SEC23A SEC24B SEH1L SEMA3A SEMA4D SEMA6D SEMA7A SERPINA5 SETD1B SFXN5 SGK1 SGSM3 SH3GL3 SH3PXD2B SH3RF2 SHANK1 SHROOM3 SIRPA SLC12A8 SLC22A10 SLC24A4 SLC25A13 SLC3A1 SLC4A11 SLC4A5 SLC60A1 SLC66A3 SLC6A8 SLC7A9 SLCO1A2 SLCO1B3 SLX1A SMC1A SMG1 SMIM14 SMPD1 SNRNP48 SNX14 SNX17 SNX4 SOAT2 SOWAHB SOX13 SOX21 SOX6 SP140L SPAG11A SPAG17 SPATA20 SPATA31A1 SPATA31D1 SPATA6 SPG11 SPHKAP SPI1 SPINK9 SPOCD1 SQSTM1 SREK1 ST8SIA6 STARD8 STK16 STK32B SULF2 SUN3 SUPT20H SUPT4H1 SWAP70 SYNE1 SYNJ2 SYT15 SYT17 SYTL2 TACC2 TAF1L TAS2R3 TBL1Y TCAF2 TCEA3 TCF7L1 TCL1A TECTA TEKTL1 TEP1 TERT TGFB3 TGIF1 TGM5 TH THBS3 THBS4 THOC1 TIMELESS TKFC TLL1 TMC7 TMEM132D TMEM255A TMEM255B TMPRSS11F TMSB15A TNFAIP3 TNFRSF14 TNS3 TOLLIP TOP3A TP53BP1 TP53TG3 TP53TG3C TPO TPR TPSAB1 TPSD1 TPTE TPTE2 TRAF6 TRIM16 TRIM3 TRIM42 TRIM8 TRMT2A TRMT44 TSPEAR TSPY3 TTC28 TTI2 TTLL1 TTLL13 TTN TTYH1 TUBGCP3 UBC UBE4B UBL3 UBL7 UBXN2B UBXN6 UNC13D UNC5C UNG UPF1 USP13 USP24 USP32 USP36 USP4 USP54 UTY VIRMA VLDLR VMA21 VMP1 VOPP1 VPS13A VPS9D1 VWA2 VWA3B WDR11 WDR12 WDR27 WDR35 WDR87 WDTC1 WEE2 WFDC3 WFS1 WWC2 XBP1 ZC3H4 ZCCHC24 ZDHHC17 ZFAT ZIM3 ZMIZ1 ZNF135 ZNF18 ZNF285 ZNF286A ZNF423 ZNF451 ZNF460 ZNF512B ZNF589 ZNF619 ZNF692 ZNF746 ZNF780B ZNF841 ZSCAN20

Column: srep38133-s2.xlsx-C-_T-Gene_Symbol
Caption: Supplementary Dataset 1
Genes (957): AADACL3 AATF ABCA13 ABCC12 ABCC9 ABHD2 ABLIM1 ACACA ACSS2 ACTG1 ACTN2 ACY3 ADAM7 ADAMTS13 ADAMTS3 ADAMTS6 ADAMTS7 ADAMTSL1 ADARB1 ADCK1 ADCY2 ADD1 ADGRD1 ADGRE3 ADGRL2 ADGRL3 ADNP AFF1 AGAP1 AGTPBP1 AGTR2 AGXT AHCYL2 AIPL1 AK8 AKAP11 AKR1C1 AKR1D1 ALAS2 ALDH16A1 ALDH3A2 ALG1L2 AMMECR1L AMN1 ANAPC1 ANGPT4 ANK1 ANKRD13C ANKRD36C ANXA5 ANXA9 AOPEP AP1M1 AP2M1 AP4M1 APBA1 APOA1 APOBEC3A AQP7 AR ARAF ARC ARHGAP22 ARHGAP40 ARID1A ARL10 ARMC2 ARSD ARSL ASAP2 ASIC3 ASPH ASTN2 ATP13A1 ATP4B ATP6AP1 ATP7B ATP8A1 ATP8A2 ATP8B1 AUH BAIAP2 BAIAP2L1 BAZ2A BCAR1 BCAS3 BCKDHA BCL2 BCR BICD2 BLTP2 BMERB1 BMP7 BMS1 BRAF BRMS1 BTBD8 BTG1 BTG2 BTN2A1 BZW1 C10orf90 C1QTNF9B C4BPA C6orf118 CACNA1D CACNA1I CACNA2D3 CACNG1 CALD1 CALM2 CAMK2B CAMK2G CAMKK1 CAP1 CAPN3 CAPZA1 CASZ1 CATSPERG CBL CBY1 CC2D1A CCDC13 CCDC149 CCDC178 CCDC25 CCDC34 CCDC57 CCDC69 CCDC73 CCDC8 CCER1 CCL20 CCN5 CCNJL CCNK CCZ1 CD300C CD44 CD70 CD79B CD99 CDAN1 CDC27 CDH23 CDH4 CDK11B CDX2 CDY1 CDYL CELA3B CEMIP2 CEP120 CEP170 CEP55 CEP72 CETP CFAP45 CFAP46 CFAP74 CHAT CHMP4B CHP2 CHRNE CHST8 CIMAP2 CIT CKAP2L CLCA4 CLCC1 CLCNKA CLCNKB CLN3 CLTCL1 CNBD1 CNN2 CNOT12 CNTNAP2 COL21A1 COL22A1 COL23A1 COL6A1 COL6A2 COL6A5 COL8A1 COL9A2 CORO7 CPLANE1 CPSF6 CRACR2B CRBN CREBBP CREBRF CRYGB CSF3R CSMD1 CT83 CTDSP1 CTH CTNNA1 CTNNA2 CTRB2 CUL7 CUX2 CWF19L2 CXCL3 CXCL6 CXCR4 CYP11B2 CYP2A13 CYP2W1 CYP4F8 CYTH3 D2HGDH DAB1 DACT2 DAPK1 DAPK3 DAZAP1 DCAF12L2 DCAF6 DCHS2 DDO DDX11 DDX19A DDX25 DEUP1 DGKK DHPS DHX15 DIO3 DKK3 DLX1 DMD DNAH17 DNAH2 DNAH5 DNAJC13 DNHD1 DNTTIP1 DOLPP1 DPY19L2 DPYD DRC7 DSCAM DSP DST DTX1 DUOXA1 DUS1L DUSP16 DYNLT5 EBF2 EBF3 ECE1 EDNRA EEF1A1 EEF2K EEIG1 EFCAB6 EFCAB8 EHMT1 EIF4A2 EIF4B EIF4E1B ELAVL2 ELAVL4 ELFN1 ELFN2 EMC1 EMC9 ENC1 ENOX2 EPHA5 EPHA7 EPS8L3 EPSTI1 EPX ERC2 ERCC2 ESAM ESM1 ESPN ESRP2 ESRRG ESYT3 ETFA ETS1 EVA1C EXOSC1 EXOSC5 F10 FABP1 FABP5 FAM111A FAM120B FAM13B FAM169A FAM234B FAM241A FAM25G FAM32A FAM78B FAM86B1 FAM86B2 FASN FAT1 FAT3 FAT4 FBF1 FBXO25 FBXW10 FCAR FCGBP FCGR3A FCRL1 FER1L6 FGA FGF9 FGFR2 FGFR4 FGR FICD FIP1L1 FLNA FLT4 FN1 FNBP1L FNDC3B FNDC7 FOXB2 FOXD4L5 FOXP2 FRAS1 FTSJ1 FUBP1 FUNDC2 FXYD3 GABRB3 GAGE12J GAGE2E GAREM2 GAS6 GBA2 GCN1 GFI1 GFRAL GID4 GINS4 GIT1 GJB3 GLG1 GLI2 GLRB GNAT1 GOLGA6A GOLGA6C GOLGA6D GOLGA6L2 GOLGA8B GPM6A GPNMB GPR137 GPR149 GPR176 GPR35 GPR50 GRIN2C GRM1 GRN GRTP1 GTF2H5 GTF3C3 GTPBP3 GUCY1A1 H1-3 H1-4 H2BC12 H2BC13 H3C10 HAND1 HAP1 HELZ2 HERC2 HFE HHIPL1 HK3 HMCN2 HMGB2 HOXD10 HRNR HS6ST1 HSD17B10 HSPA12A HSPB2 HTR3B HTR3C HUNK IBTK ICA1 IDE IFITM1 IFNAR2 IFT140 IGLL5 IGLON5 IGSF22 IGSF23 IGSF3 IK IKZF4 IL40 IL7 INPP5A INTS1 IQCH IRF8 ITGA11 ITGAE ITGAV ITPR3 JAKMIP2 KALRN KANK4 KARS1 KATNIP KAZN KCNAB1 KCNC2 KCNJ12 KCNQ3 KCNU1 KDM6B KIAA0825 KIAA1549 KIF12 KIF19 KIF26B KLF13 KLHL12 KLHL14 KMT2C KRAS KRR1 KRT15 KRT5 KRT80 KRTAP4-4 LAMA1 LAMP1 LAPTM5 LARS1 LAYN LDB3 LGALS9C LGI4 LILRB2 LILRB3 LIMD2 LIN7A LLGL2 LOXL2 LRMDA LRP1 LRP4 LRRC45 LRRC8A LRRK1 LRTM3 LSM14A LSMEM1 LTBP2 LTBP4 LYNX1 LYRM7 LYZL1 M1AP MACROD2 MAGEA4 MAGEC1 MAGED4 MAGI1 MAGT1 MAN2C1 MAP1S MAP2 MAP3K14 MAP7 MAPK15 MARCO MARK1 MARVELD3 MCL1 MDFIC MDH1 MEF2C MEP1A MERTK METTL2A MFHAS1 MFSD2B MIB1 MID1 MIDN MIER2 MINDY1 MLPH MMD MMP16 MMP9 MON2 MOV10L1 MPPED2 MPV17 MRNIP MROH1 MROH2A MST1R MTMR1 MTUS1 MYBPC3 MYCBPAP MYH1 MYH14 MYH6 MYL12A MYO5C MYO7B MYT1 NAB2 NACAD NAIF1 NAV1 NAV3 NAXD NBPF1 NBPF10 NBPF11 NBPF12 NBPF14 NBPF15 NBPF9 NCKAP5 NCOA2 NCOR1 NDUFAF2 NDUFAF3 NEB NELL1 NEXMIF NFATC1 NFIX NGLY1 NIT1 NLRP12 NMNAT2 NOS1 NOTCH2 NOX5 NPC1L1 NPEPPS NR1H3 NRDE2 NRXN3 NSD3 NUDT16L1 NUDT22 NUFIP1 NUP153 NUP50 NXF2 OBSCN OPLAH OPRD1 OR1L1 OR2A5 OR2AK2 OR5H1 OR5H14 OR6T1 OR7G3 OR8U1 OSBPL11 OSBPL5 OTOF PACC1 PALLD PALM2AKAP2 PAPPA2 PARK7 PARP10 PARP4 PATE2 PAX5 PAX6 PCDH17 PCDH20 PCDHA1 PCDHB2 PCGF2 PCNP PCNX2 PCSK7 PDCD6IP PDE1B PDE4DIP PDGFRA PDK2 PDK4 PDS5A PFKFB2 PFKM PGM1 PHC1 PHLDB3 PIGW PIK3R5 PIM1 PITPNM3 PITRM1 PIWIL1 PKD1 PKD1L1 PKHD1 PLA2R1 PLCXD2 PLEKHA5 PLIN1 PLK4 PLP1 PLXNA2 PLXNA3 PLXNA4 PLXNB3 PMS1 POLD2 POLH POLR1A POLR2E POM121 POM121C POR POTEG POTEJ POTEM POU2AF1 PPIP5K1 PPP3CA PPP6R3 PPT1 PRAMEF1 PRAMEF5 PRB1 PRB3 PRDM15 PREX1 PREX2 PRKAR1B PRKDC PRMT9 PROX1 PRSS1 PRSS3 PRUNE2 PSMD10 PSTPIP1 PTPN13 PTPRK PTPRS PUS10 PVALB PXDC1 PXDN PYGM QSOX1 QTRT2 RAB19 RAB27B RAB7A RAD52 RAET1L RAI14 RALGAPA1 RAPGEF2 RASGEF1A RBFOX1 RBM20 RBM23 RBM42 RBM6 RBMX RBPMS RCVRN REEP2 RELN RETREG2 RFX1 RGL1 RGPD2 RGS7 RHOBTB1 RHPN2 RIMBP2 RIT2 RNASE3 RNF130 RNF31 RNF38 ROBO1 ROBO2 RPL37A RPS15 RSPH1 RSPH14 RTTN RUMY2 RUNDC3A RUNX1T1 RUSC2 RYR1 RYR3 S100A7 SAGE1 SCAF4 SCML2 SCN10A SCN1A SCN4A SCN4B SCN5A SDK1 SDS SEC14L2 SEC23A SEC24B SEH1L SEMA3A SEMA4D SEMA6D SEMA7A SERPINA5 SETD1B SFXN5 SGK1 SGSM3 SH3GL3 SH3PXD2B SH3RF2 SHANK1 SHLD2 SHOC2 SHROOM3 SIRPA SLC12A8 SLC22A10 SLC22A12 SLC24A4 SLC25A13 SLC2A3 SLC3A1 SLC4A11 SLC4A5 SLC60A1 SLC66A3 SLC6A8 SLC7A9 SLCO1A2 SLCO1B3 SLX1A SMC1A SMG1 SMIM14 SMPD1 SNRNP48 SNX14 SNX17 SNX4 SOAT2 SOWAHB SOX13 SOX21 SOX6 SP140L SPAG11A SPAG17 SPATA20 SPATA31A1 SPATA31A7 SPATA31D1 SPATA31D4 SPATA6 SPG11 SPHKAP SPI1 SPINK9 SPMAP2L SPOCD1 SPOPL SPTBN5 SQSTM1 SREK1 ST8SIA6 STARD8 STK16 STK32B SULF2 SUN3 SUPT20H SUPT4H1 SWAP70 SYNE1 SYNJ2 SYT15 SYT17 SYTL2 TACC2 TAF1L TAGAP TAS2R3 TAS2R31 TBL1Y TCAF2 TCEA3 TCF7L1 TCL1A TECTA TEKTL1 TEP1 TERT TEX14 TFAP2A TFEC TGFB3 TGIF1 TGM5 TH THBS3 THBS4 THOC1 TIMELESS TJP1 TKFC TLL1 TMC7 TMEM132D TMEM14B TMEM255A TMEM255B TMPRSS11F TMSB15A TNFAIP3 TNFRSF14 TNS3 TOLLIP TOP3A TP53BP1 TP53TG3 TP53TG3C TPO TPR TPSAB1 TPSB2 TPSD1 TPTE TPTE2 TRAF6 TRIM16 TRIM3 TRIM42 TRIM8 TRMT2A TRMT44 TSPEAR TSPY3 TSTD3P TTC28 TTI2 TTLL1 TTLL13 TTLL8 TTN TTYH1 TUBGCP3 UBC UBE2O UBE4B UBL3 UBL7 UBXN2B UBXN6 UNC13D UNC5C UNG UPF1 USP13 USP24 USP32 USP36 USP4 USP54 USP6 UTY VEGFB VEZF1 VIRMA VLDLR VMA21 VMP1 VN1R5 VOPP1 VPS13A VPS9D1 VWA2 VWA3B VWC2L WDR11 WDR12 WDR27 WDR35 WDR87 WDTC1 WEE2 WFDC3 WFS1 WNK2 WWC2 XAGE1B XBP1 ZC3H12B ZC3H4 ZCCHC24 ZDHHC17 ZFAT ZIM3 ZKSCAN1 ZMIZ1 ZNF135 ZNF18 ZNF285 ZNF286A ZNF423 ZNF451 ZNF460 ZNF512B ZNF514 ZNF589 ZNF618 ZNF619 ZNF692 ZNF705D ZNF717 ZNF746 ZNF761 ZNF780B ZNF841 ZRANB3 ZSCAN20

Column: srep38133-s2.xlsx-G-_A-geneList
Caption: Supplementary Dataset 1
Genes (813): A2ML1 AADACL4 ABCA4 ABCB11 ABCB9 ABCC10 ABCF2 ABLIM2 ABRA ACAA1 ACAN ACP1 ACSM1 ACSS3 ACVRL1 ADAM10 ADAM2 ADAMTS7 ADARB2 ADCY1 ADCY8 ADGRA2 ADGRA3 ADH7 AFG2B AGAP1 AGAP9 AGFG1 AHNAK AK9 AKIRIN2 ALDH1A3 ALOX12B ALX4 AMPH ANKRD30A ANKRD30B ANKRD7 ANO10 ANTXR1 APC APOB ARHGAP10 ARHGAP27 ARHGAP31 ARHGEF1 ARHGEF17 ARHGEF2 ARHGEF28 ARID1A ARID4B ARL13B ARL15 ARMC6 ARPP21 ARR3 ASB11 ASIC1 ASPSCR1 ASTN2 ATAD3C ATG13 ATP10A ATP13A5 ATP5PF ATP6AP1 ATP6V1B2 ATP7A ATP8B3 ATXN2 AURKB AURKC AUTS2 B3GNT7 BAIAP2L1 BAIAP3 BCAN BCAR1 BCL2 BCL6B BCLAF1 BCOR BCR BLMH BLTP3A BMP7 BNC1 BPIFA1 BRAT1 BRD4 BRPF3 BRSK1 BTBD17 BTG1 BTNL8 C12orf42 C1GALT1 C1orf105 C20orf96 C2CD2L CACNA1G CACNA2D1 CACNA2D3 CACNG7 CACTIN CAMK2G CAMSAP2 CAMTA1 CAPN1 CAPN13 CAPN5 CASP2 CASZ1 CBR1 CCDC148 CCDC22 CCDC34 CCDC59 CCDC66 CCDC7 CCT5 CCT7 CCZ1 CD160 CD68 CD74 CD79B CD82 CD83 CDADC1 CDC27 CDH11 CDH18 CDH23 CDY1B CEACAM19 CEACAM4 CELA3B CELSR1 CEP350 CEP72 CEP85L CEP95 CFTR CGN CHD3 CHD6 CHRNA9 CKAP4 CLCNKB CLDN16 CLEC14A CLEC18B CLEC18C CLPTM1 CLTCL1 CLVS2 CNOT3 CNTN4 CNTN5 CNTNAP1 COA1 COL14A1 COL21A1 COL4A1 COL4A2 COL5A3 COX7A1 CP CPNE7 CR2 CRACR2A CRAT CREB3L4 CREBBP CRISP3 CRTAC1 CRYAB CSF2RA CSMD1 CSMD3 CST9 CTR9 CTRB1 CUL3 CUL9 CXXC1 CYP11B1 CYP1A2 CYP2C8 CYP8B1 CYYR1 DAGLA DAGLB DARS2 DAZAP1 DCAF6 DCC DCLK2 DCSTAMP DEFA5 DEFA6 DENND2B DENND2D DGAT1 DGKI DHH DIO2 DIPK1A DIS3 DISC1 DISP3 DKK2 DLC1 DLX6 DNAAF3 DNAH14 DNAJC5 DOCK6 DPYSL3 DPYSL5 DRC1 DSCAML1 DSG1 DST DTHD1 DTX1 DUS1L DYNC1I1 DYSF E2F4 EEIG1 ELAC2 ELMO2 EMP2 ENTREP1 EP300 EPB42 EPG5 EPHA10 EPHA4 EPHA6 EPHB4 ERG ESRRB ETFA ETV1 EVA1C EVPL EYS FADD FAM120A FAM153A FAM168B FAM184B FAM20C FAM222A FAM24B FAM47B FAM47C FAP FAT1 FBLN7 FBRSL1 FBXL19 FBXO25 FBXO41 FBXW10 FCGR2B FCHSD2 FEZF2 FGA FGF14 FIBCD1 FMN1 FMNL1 FMO3 FN1 FNBP1L FOXO3 FRAS1 FREM3 FRG2 FRYL FSIP2 FUBP3 FZD1 GABRD GABRG2 GAD1 GADD45B GAGE12D GAGE13 GAGE2D GAL3ST1 GALE GALNT1 GAS6 GATA1 GCN1 GDA GDF11 GHRHR GJA3 GJC3 GLB1 GLB1L2 GLRB GOLGA3 GOLGA6A GOLGA8A GPC3 GPR108 GPR132 GPR32 GPRC5C GPSM1 GRB10 GRID1 GRK3 GRM2 GRM6 GTF3C1 H1-4 H2BC12 H2BC17 H4C11 H4C8 HAP1 HARS2 HCRTR2 HDAC1 HDAC4 HDC HEG1 HEPH HERC2 HEY2 HIKESHI HMGN5 HMMR HNRNPR HSD17B3 HSPG2 HTRA3 HTT HUNK HYDIN IARS1 IFT81 IGFN1 IGLL5 IGSF1 IL27RA IL5RA INPP5E INPPL1 INTS4 INTU IPO7 ISL2 ITGA7 ITGAV ITPR3 JAK3 JAKMIP1 JAKMIP3 KALRN KATNB1 KCND2 KCNH4 KCNK1 KCNS1 KHNYN KIAA1549 KIDINS220 KIF14 KIF21A KIF23 KIF25 KIF2B KIRREL1 KLHL33 KLHL4 KLK13 KMT2C KNDC1 KNL1 KPNA7 KRT79 KRTAP4-4 KRTAP4-8 L1CAM LAMA2 LAMA3 LAMA5 LANCL2 LCN6 LCN8 LEP LGALS9B LHFPL5 LILRA6 LILRB3 LIMD2 LIN28B LMNTD2 LNPEP LPA LPO LRFN5 LRP1B LRP2 LRP5 LRRC30 LRRC56 LRRC59 LRRFIP1 LRRFIP2 LRRIQ1 LRRIQ4 LVRN LYPD2 MAEA MAGED1 MAN2A1 MAP2K1 MAP3K1 MAP3K13 MAP3K6 MAP6 MARF1 MBD5 MBTPS1 MCF2L MCTP1 MED24 MEGF11 MEGF8 MEST MFN2 MICAL3 MICALL2 MIGA2 MINDY1 MMP27 MMP9 MOCS1 MON1B MPO MRNIP MRPL24 MST1 MT1A MYD88 MYH10 MYH4 MYH7 MYO7A MYOC NAGA NAGLU NAGS NAPSA NASP NBPF10 NBPF11 NBPF15 NBPF3 NCSTN NDNF NDUFA7 NDUFS7 NDUFV2 NECTIN3 NEK6 NEK8 NETO1 NEUROD1 NFE2L3 NFIA NFYA NHS NIPAL3 NISCH NKD2 NKX6-2 NOL4 NOL8 NOMO1 NOS1 NOS1AP NPEPPS NR1D1 NR1H4 NRP1 NRSN1 NRXN3 NSD1 NUP210L NUP42 NUTM2D OBP2A OR1J4 OR4C11 OR52B4 OR5T3 OR8I2 OR9Q2 OSBPL5 OTOF OTUD6B OXR1 P2RX1 P4HA3 PAK1 PAM PAPSS2 PARD6A PAX5 PBX1 PC PCDHB14 PCDHB2 PCLO PCSK9 PDE4A PDE4B PDHA2 PDXDC1 PGGT1B PGLS PGM1 PHC2 PHRF1 PIK3C2G PIK3C3 PIMREG PIP4K2B PIP5K1C PKHD1L1 PLCB1 PLD5 PLEKHG3 PMEPA1 POLA1 POLR2J3 POLR3E POM121 POTEG POU3F4 POU6F2 PPP1R13B PPP1R16A PPP1R16B PPP4C PRAMEF11 PRAMEF15 PRAMEF20 PRAMEF9 PRB2 PRDM15 PRKAG2 PRKCE PRPF8 PRRX1 PRSS1 PRSS3 PSKH2 PTGIR PTPRB PTPRG PTPRK PUDP RAD23B RALYL RANBP17 RANBP3 RARS1 RASA4 RASGEF1B RASGRP3 RB1CC1 RBM48 RBPMS RCAN1 RCCD1 RELA RELN RFPL4A RFTN1 RGL4 RGMA RGPD3 RGPD4 RGR RGS16 RGS22 RGS3 RGS7 RHOBTB1 RHOBTB2 RIMOC1 RIOK2 RIPK4 RNASE11 RNF11 RNF34 ROBO2 ROR1 RPS20 RRAGC RSPH10B2 RSPRY1 RTF1 RTN4IP1 RXRA RXYLT1 RYR1 RYR3 SAG SAGE1 SALL1 SASH1 SAXO6 SCGB1C1 SCN5A SCNN1B SDC1 SDHA SEL1L3 SELENBP1 SEMA4B SFSWAP SFXN1 SGK1 SGO2 SGPP1 SGSM1 SGSM2 SH3GL3 SH3PXD2B SHKBP1 SIPA1 SIRAL2 SLC12A3 SLC12A5 SLC18A2 SLC26A8 SLC2A3 SLC2A9 SLC30A2 SLC35E2B SLC44A5 SLC45A2 SLC4A1 SLC4A10 SLC4A3 SLC5A1 SLC60A2 SLC6A11 SLC7A2 SLITRK3 SLTM SMPD4 SNAI2 SNRNP200 SNTG2 SNX18 SON SORCS1 SORCS2 SP140 SPAG17 SPATA31A3 SPATA31A7 SPDYE1 SPDYE4 SPEN SPTA1 SPTB SRGAP1 SSX7 ST18 STAB2 STARD9 STEAP2 STRIP1 STX1B SUDS3 SULT1A3 SUMF2 SUPT16H SUPT6H SUSD2 SYNE1 SYNJ2 SYNPO2 SYT15 TACC2 TAF5L TARM1 TBC1D16 TBC1D3C TBC1D9B TBCK TBKBP1 TBX15 TBX20 TBX5 TBXAS1 TCEAL3 TCHP TDRD12 TEAD3 TENT4A TFAP2D TGFB2 THBS1 THOC5 THSD4 THSD7A TIMD4 TIPRL TLE1 TMEM109 TMEM151B TMEM222 TMEM59 TMEM70 TMEM79 TMPRSS3 TMSB4X TNFRSF14 TNPO2 TNRC6B TOGARAM2 TONSL TOP2A TOP3B TP53TG3C TP63 TPSAB1 TPSD1 TPTE TRAPPC9 TRIM11 TRIM71 TRIML1 TRMT1L TSC1 TSC2 TSEN54 TSHZ2 TSNARE1 TSPAN32 TSPAN7 TTC7A TTYH3 TUB TUBE1 TUBGCP5 TYR UACA UBB UBE3C UGGT1 UHMK1 UNC13A UPB1 UPK3B URB2 UROS USP16 USP3 USP53 VAX2 VGLL3 VMA22 VPS13D VPS25 VPS35L VSIG2 VSTM2B VWCE WBP11 WDFY3 WDR43 WIZ WWC3 ZBBX ZBED4 ZDHHC19 ZEB1 ZEB2 ZFYVE9 ZNF121 ZNF134 ZNF141 ZNF18 ZNF208 ZNF226 ZNF281 ZNF473 ZNF492 ZNF561 ZNF576 ZNF677 ZNF778 ZNF79 ZNG1A ZNRF3 ZSCAN1
